Paper: PMC13729260
Source: Rummagene, which extracts columns of genes from supplementary tables. Genes are given as human symbols even where the study used another organism, and not in the table's order.

Column: v1.xml-TABLE_2-Genes
Genes (8): ACP5, TCEA3, GALNS, COG6, KRT17, STX4, KRT1, ACOT13
